Gene lists read by software from the paper's tables and supplementary files (Rummagene). Names were converted to human gene symbols, whatever the organism studied; row order is not kept.

Genes (11): COPB2 MED28 TNFRSF19 SIRPB1 VWA5A EXTL3 ZNF571 PSMB11 WNT7B MMP9 EIF4E3
Column: v1.xml-TABLE_1-Gene_symbol

Genes (13): IFI35 ISG20 DKK3 GIMAP5 TULP4 NT5C3B COL4A2 CELF2 TCAF2 LMTK3 ALOX12 CLBA1 ZFYVE28
Column: v1.xml-TABLE_2-Gene_symbol

Genes (12): PRR23C MED28 DPPA3 GGTLC3 CT47A3 HAVCR1 CT47A12 TMEM191B VWA5A CT47A1 CT47A4 TRPM4
Column: v1.xml-TABLE_3-Gene_Symbol

Genes (6): ACVRL1 DPPA3 GKN1 LMTK3 TSPY1 GABRP
Column: v1.xml-TABLE_4-Gene_symbol

Genes (85): LRRC3C NTNG2 OGFR AGRN IL4I1 RASGRF2 CDH24 MIB2 CSRP2 MED16 PBRM1 RNF215 OR8B4 MYO15A CREBBP NPBWR1 NOTCH1 COX6A2 PIGZ TSHZ3 RSPO1 MFSD6L ADAMTSL1 WNT7B TBC1D10A LYZL1 ACACB EML6 ATP10A FBXO40 MLYCD AXIN1 FGD6 SMPD1 P2RY2 KIF13B NFATC1 VAMP8 GPD2 KRT71 CAMKK2 KIAA1755 ZNF536 KCNA5 SLC16A13 MAPK12 XAB2 PIGR NPHS1 SLAMF8 PTPRA PPL GLB1L3 KNDC1 GUCY2D STMN3 ACTR8 LMTK2 FAM184B CDH20 PTPN21 ZCCHC3 TLN1 ERGIC1 INTS4 LDLRAD3 SOX18 EXOC3L4 ITPR2 ZNF382 TAS1R2 NOS3 INTS9 MMP9 CACNA1H AHNAK2 HOXD13 ELP1 ATG2B SFTPB GNB2 TMEM114 SLC4A2 TADA3 SPMIP8
Column: Supplementaryfile1.xlsx-S1_PB_DMGs_Hyper___Hypo_p_0_01-Unnamed_12

Genes (106): MMP9 ATG9B COX6A2 ZSWIM9 TNFRSF6B STMN3 GPD2 ZCCHC3 ZNF382 BHLHA15 ZNF536 NCBP2AS2 SMPD1 RSPO1 AGRN SLAMF8 TPSG1 SLC4A2 CORO6 ATP5PO TRMT10B TRAP1 KRT71 ATG2B ADAMTSL1 CASTOR1 GLB1L2 CAMKK2 ARPC4 XAB2 KRTAP10-12 SOX18 PLD4 WNT11 UBN1 MIB2 ZSCAN18 INTS4 PDIA2 PRR35 CDH20 PHLDA1 NTNG2 FREM3 PRR23B TSHZ3 IL4I1 NFATC1 LYZL1 NPBWR1 PSMB11 SLC33A2 MFSD6L APBA3 ACACB UTF1 RTN4 FCMR MRPS22 OR8B4 FBXO40 HOXD13 NR2C1 ACTR8 MRGBP TGM3 MED28 CLN6 EXOC3L4 IL9R P2RY2 PCNX3 MLYCD TMEM114 CSRP2 MTFP1 VAMP5 HDAC10 KRT81 SLC16A13 MED16 SEC16A RNF215 GUCY2D AHNAK2 GNRH2 BDKRB1 ITPR2 SPMIP8 MAP2K7 TAS1R2 HMBOX1 CKMT2 SFTPB PRODH2 GNB2 PTPN21 UQCC5 LHX1 WNT7B ELP1 KCNA5 COL9A3 TBC1D10A EXTL3 LRRC3C
Column: Supplementaryfile1.xlsx-S1_PB_DMGs_Hyper___Hypo_p_0_01-Unnamed_24; Supplementaryfile1.xlsx-S1_PB_DMGs_Hyper___Hypo_p_0_01-Unnamed_25

Genes (137): RNF213 TSACC FASTK ZNF529 RSPO3 VIPR2 FAM151A MADD LRRC26 ARRDC2 GRTP1 TMEM143 TK1 KCNIP4 PTPRD H4C1 VWA5A ARHGAP22 AATF RANBP2 SAMD13 OSMR SLC16A3 DNAL1 SDK1 SIRPB1 CPSF2 GMNC THEM4 RFC5 SF3A1 REXO2 PGAM5 MCF2L BRPF1 D2HGDH ETFB FDX1 NTN1 SLURP2 EIF4E3 ZNF600 PAIP1 LARGE2 GMDS TNFRSF19 C8orf82 MRPL41 SLC6A12 PDS5A RASIP1 CTCFL KLHL25 SLC25A2 LMAN2 CDKN1A RTN4RL1 ATP5PO ZBTB21 ZNRF4 KIAA0930 AMZ1 ADCY3 BST1 CCDC57 SETD9 ITIH1 PLD5 HSPA1L PRR23A MEIS3 CASTOR1 OR1L8 MSANTD1 GPR162 ZNF527 IL20RA NCBP2 RNF126 NR1I2 PTPRH UBA6 PFN3 NCSTN CSNK2A3 LRRC75A TXNDC5 PIGK TSPYL1 TRIM6 LY6D NNT EML4 AGL UPK3A FGF5 ZNF519 KIAA0319 CENPB SMG5 SPAG1 ARL4C G0S2 GAPDHS PACSIN3 PRUNE2 CEP152 PBRM1 PRKAG2 PLK2 AMIGO2 WNT16 MAFA TUBGCP6 L1TD1 SLC41A2 PGAP6 HIC1 TICAM2 PCED1A MED7 CWH43 ZBTB16 IL12RB1 C11orf16 RPS6KA5 ZMYND11 WFDC2 CLEC18B ROBO3 NPHS2 GLT8D1 TMED7-TICAM2 AP4B1 KPNA5 EEF1AKMT1 SPDYE4
Column: Supplementaryfile1.xlsx-S2_PB_DMPs_Hyper___Hypo_p_0_01-Unnamed_24

Genes (138): L1TD1 AP4B1 DNAL1 VWA5A SETD9 CDKN1A UBA6 PAIP1 AGL BRPF1 HSPA1L AMZ1 PFN3 KCNIP4 IL12RB1 ATP5PO TRIM6 MADD MCF2L MSANTD1 D2HGDH MEIS3 FASTK SLC16A3 PDS5A CWH43 TSPYL1 SF3A1 SPDYE4 CPSF2 ZNF527 LY6D KPNA5 C8orf82 PLD5 SLC41A2 OSMR UPK3A SPAG1 TICAM2 RFC5 PLK2 ZNF519 HIC1 PGAP6 C11orf16 PRUNE2 NCBP2 KLHL25 TNFRSF19 AMIGO2 LRRC26 H4C1 ZNF571 MRPL41 TXNDC5 GMDS SAMD13 GPR162 TUBGCP6 CSNK2A3 FGF5 PIGK ETFB THEM4 GMNC SDK1 ZMYND11 NPHS2 WNT16 OR1L8 GRTP1 IL20RA ADCY3 SLC6A12 PRKAG2 RNF213 ZNRF4 NCSTN ZBTB21 NR1I2 SIRPB1 RTN4RL1 CTCFL PGAM5 ZNF600 KIAA0930 PCED1A LARGE2 KIAA0319 CASTOR1 ARL4C ZBTB16 G0S2 TMEM143 SLURP2 PRR23A RNF126 REXO2 FAM151A ROBO3 TK1 TSACC GAPDHS AATF ARRDC2 RANBP2 RPS6KA5 RASIP1 RSPO3 TMED7-TICAM2 ZNF529 PTPRD SLC25A2 CENPB BST1 MED7 NTN1 ARHGAP22 MAFA CEP152 EEF1AKMT1 LRRC75A WFDC2 LMAN2 CCDC57 PACSIN3 FDX1 SMG5 NNT GLT8D1 VIPR2 ITIH1 CLEC18B EML4 PTPRH EIF4E3 PBRM1
Column: Supplementaryfile1.xlsx-S2_PB_DMPs_Hyper___Hypo_p_0_01-Unnamed_25

Genes (303): CDH19 AICDA CTPS1 RPTOR CRYGB NRAP ABCA7 CGNL1 SOAT1 SHISA2 ARHGAP25 FOXE3 AQR NPIPB11 PREX1 GFI1 ANHX DYNLT5 SMOX HERPUD2 APOL4 ADAMTS12 MAST2 PEX10 CHST1 DNAH8 MAPK8IP2 CACNG8 C11orf16 ANKS6 CCDC42 SAMD9L BMS1 FOXK2 SPTBN5 ZCCHC14 LRRC23 EPHA4 FAT2 SLC35E4 EFEMP1 CAND2 DHX15 TBX18 TNIP1 SSTR3 TRIM14 YBEY ATP12A CCDC77 C10orf88 DNHD1 MTRES1 PLEC SERPINA5 BAIAP3 COL6A3 PCBD2 PAQR6 KIF26A AP1B1 SFXN1 KLHL17 ABCG1 HS3ST2 E2F3 CSPG4 NYAP1 PLA2G4A DBN1 DNAH9 THSD7A HGH1 ZSCAN21 CFAP99 IGLON5 DNMT1 ZNF69 ACTN1 HDLBP ZNF366 GCLC TACC2 PERCC1 TNXB MFSD2A SERPINE3 MYBPC2 GALNT15 CTRC KIF21B MEST NIPSNAP2 DLGAP1 ZFP37 TXNDC11 ZNF853 CHD3 B3GALNT1 MCF2L PASK MSX1 FBN3 NCAPG2 SNAPC4 SYNJ2 PLCB3 MROH2B OR10G7 GRHL2 ABCF1 AGXT2 DSTYK SORCS1 AMPD3 SIPA1L2 GRK6 TMEM218 ST6GALNAC1 DMPK ISG20 SPMIP6 ZMAT4 CDHR1 CASP5 PGGHG PTPRH TBX1 ICAM5 RBM15B EXOC3L4 GIGYF1 OR4D2 DOC2A SLC28A1 TUBD1 PTPRJ RGS17 POU6F2 ZBTB7B TMEM151A ZNF813 STRA8 CD163L1 ZMPSTE24 SHANK1 SF3A3 OR8J3 FAM124A NCOA5 KLF2 CDH9 FAM135B CDY1 JARID2 KIF25 SYNGR2 GALNT18 WHAMM SASH1 FBXO40 GRIK2 RSF1 CBX2 DHX36 PKD1L1 AEN FLT4 CLDN6 PATJ HSPG2 F10 GPR6 ATP2B2 MLST8 DHX37 RNF126 MYO7A LMTK3 SH3PXD2A TMEM178B PARP10 GPR150 CYB5R3 ZNF524 DCAF4 PWWP3A CDCA7L HNF1A SENP5 SPHKAP AKR1B15 ETV6 TTC22 ABCA13 FHIT TTLL8 HOMER2 MYOF SYNPO2 NPR3 CD226 OR6A2 ZBP1 TSPY3 SPATA31C2 PKN1 OR5H15 GCN1 RNF17 CD5 SUPT6H PTPRZ1 SLC4A11 THOC6 SCIN CREG1 BBS7 TRMT61A AGFG2 KIF24 KIF13A LGALS12 NBPF11 ACAN ATP7B HNRNPLL SYMPK TDRD6 PCDH12 SCML4 EIF4G1 INPP5K GOLGA6L2 VN1R2 CCNP ALOXE3 MAN1A1 PPM1L SEMA5B PRRC2A ZNF729 DENND6B HDAC7 ZNFX1 ZNF575 AHNAK2 MAP3K10 RGL1 PLA2G4D ZDHHC11B GLI3 SEC23A NUP153 SLC8A2 PDGFD OR4C16 PLEKHA6 MICALL1 CACNA1B ULK1 DHX57 SLC25A48 TRIM58 HDAC11 CDC42BPB OR5AP2 LRRC4C GDF7 KLHL35 SLC7A9 DOK2 FAAP20 PARP15 CLCN1 MMP21 ERAP1 SANBR SIGLEC1 CEP170B TUB SPATA31E1 H1-0 GARIN1A ZNF397 UPB1 SEPTIN7 TERT KCNS3 HELZ2 ELMO1 NCKAP1L MCM7 NALF1 FSCB RYR2 OR1E2 DOCK5 TUT7 GOLGA3 TULP4 ADGRA2 NOS1AP
Column: Supplementaryfile1.xlsx-S3_CB_DMGs_Hyper___Hypo_p_0_01-Unnamed_12

Genes (331): TAF6 CDHR1 SERPINE3 APOL4 GABBR2 DSTYK DMPK OR8J3 SLC28A1 LDLRAD2 FAM184A TNXB DBN1 GJE1 KLC3 DCAF4 DNAH5 MTRES1 MRPS24 DTNBP1 ABCA13 NYAP1 PCDH12 CPAP GCOM1 SCIN EIF3G GOLGA6L2 CCDC77 UPB1 HSP90AA1 HDAC7 ARHGAP25 AXDND1 HDAC11 SFXN1 CTRC CLNS1A ANKRD27 LGALS12 ZBP1 SH3PXD2A DNAH9 PLA2G4A ATP5MGL PCDHGB1 ATXN1L FAM124A FAAP20 TSPY10 DOK2 CASP5 PUS1 ZNF853 PSG11 TSR3 DLGAP1 KLK5 MROH2B OR6A2 AAMDC TFF3 TCAF2 CBX2 CACNG8 CELA3B HERPUD2 ZBTB7B MARVELD3 ZNF69 GARIN1A OR5H1 TMEM151A PERCC1 MAP1LC3B GRWD1 PARS2 NPR3 TRIM58 KIF26A FAM131B OR4C16 OR10A5 AGXT2 SLC35E4 IL9 DHX36 SIGLEC1 GALNT15 EIF4G1 ZNF729 KLHL35 OR4N4C ACSM4 ZSCAN21 FOXE3 CCNA2 SLC7A9 KIF25 SEPTIN7 ISG20 SYNGR2 PLEC SYNJ2 GDF7 ZNF366 MCF2L MYBPC2 FGF22 AGK KLHL17 GPX3 FKBP4 GINS2 PNMA8B MYOZ2 TERT CDH9 PARP10 ZNF575 HILPDA CCDC144A HELZ2 ZDHHC11B CLDN6 MYOF AQR EXOC3L4 GOLGA3 AMPD3 DAW1 CRYGB DDI1 FHIT PLCB3 KIF21B HTR1A SCML4 RGL1 OR5H15 BAIAP3 SCGB1A1 CHN2 AICDA ICAM5 ALOXE3 PLA2G4E CDKAL1 GNB2 MSX1 ERAP1 VN1R2 ZMAT4 MYO1C NPIPB11 SPMIP6 ANKLE2 LRRC4C ARHGAP8 AMN CTPS1 CREG1 PIK3R3 MGST2 SAP25 MAP3K10 BCL2L14 HOXA9 FAM8A1 EFEMP1 MXD4 DHX57 PREX1 PEX10 SLC4A11 EPHA4 COL6A3 HDLBP MPG APBB3 ACAN GPR150 NCKAP1L PTGER1 C10orf88 GRHL2 C11orf16 H1-0 B3GALNT1 HPR MCM7 PLD4 FBXO40 ATP12A SANBR TUB GRIK2 MTRF1L MICALL1 SHISA2 FSCB NIPSNAP2 CDCA7L SSTR3 PCBD2 SAMD9L STON1-GTF2A1L PLXNB2 CCDC42 ZNF397 GLI3 CDY1B PGPEP1L GCLC TPP1 BMS1 ZMPSTE24 RBM15B CSPG4 PPM1L MMP21 MYORG OR10G7 AASS TMEM181 FBN3 ANHX GARIN5B MYO7A RGS9BP SASH1 STRA8 GPR6 TACC2 ST6GALNAC1 FLT4 FOXK2 LMTK3 WHAMM BRF2 ATG9B CHST1 IGLON5 PTPRH CD5 PCDHGA8 RNF26 SUPT6H CDK5R1 PWWP3A KLF2 TPST2 AKR1B15 DUSP13B MAPK8IP2 ZNF813 DNHD1 PKD1L1 IGLL1 TRMT61A TUT7 PAQR6 ACTN1 KCNS3 ABCA7 HNRNPLL C19orf81 TBX18 THSD7A GOLT1A CHD3 OR4D2 OR5AP2 CDH19 CARD9 TMEM218 SF3A3 ACE IL17REL LHX1 NCOA5 TARS1 GRK6 SPATA31C2 HS3ST2 SPATA31E1 RNF169 HCFC1R1 ALOX12 NCAPG2 EIF4ENIF1 PARP15 CCNP MFSD2A ZNF524 SERPINA5 PGGHG MLST8 OR51I2 HGH1 SLC8A2 CD226 DDX27 DOC2A TBX1 EGR3 NRAP ZFP37 PASK PATJ LRRC23 DYNLT5 GFI1 KIF24 TUBB3 SEMA5B RNF4 TPM1 NANS HNF1A OR1E2 NBPF11 ATP7B CSNK2A3 SIPA1L2 SNN SYMPK YBEY HAPLN3 SLC48A1 CAND2
Column: Supplementaryfile1.xlsx-S3_CB_DMGs_Hyper___Hypo_p_0_01-Unnamed_24; Supplementaryfile1.xlsx-S3_CB_DMGs_Hyper___Hypo_p_0_01-Unnamed_25

Genes (195): MAP3K11 CELA2B SLC31A2 CCDC14 NUDT2 LYPD3 TUB TPRA1 IFI35 NUP35 BOLL ANKRD16 ZBTB20 CDC42BPA RSF1 RAP1GAP2 TUBB8 SPX GLRX5 NOP56 CEP120 PIK3R5 NRAP PAK4 LONP1 IL1RAP PRKACG KCNH5 ETFA LCE3B NCOA5 FGFRL1 PLEC B3GNT3 TMEM92 SKOR1 MGLL ERICH6 ZNF397 TMEM245 EEF1AKMT4-ECE2 CDHR4 CPTP FUT1 FNDC3B SNCA MS4A15 OR5AC2 GLIS1 LGALS2 LTA4H EMC1 ADCY3 CHRNG WNK2 NSUN5 MYL10 SPATA3 EVI5 DPYD C12orf42 OR8H2 EID2 SIRAL2 EHD4 RNF4 UBE2QL1 FARP1 ESF1 TMEM278 RAMP1 CAPN13 GMNC P3H2 ZDHHC16 ASS1 RNF130 RB1 SF3A3 MLST8 PTPRO LAMTOR4 IL32 VCP MSI2 FAAP20 DACT3 OR2T27 CLBA1 SH3BP4 GLT1D1 CNDP1 TNIP1 OR7A10 COX5A SPEG LRMDA SELENOK H3-5 GNA12 LYST EFR3A GPR157 ZFYVE28 TEX35 CHGB PRSS57 ZKSCAN1 DIPK1C EIF5 PFKFB3 CLNS1A EPRS1 PDE1C SAXO1 TNFAIP8 CHRNE S100A9 IGF1R PROM1 ESRRG DKK3 EPB41L3 COMT CTNNAL1 EPHX1 HMGCS2 ETV1 UCN3 NUP160 PVALEF FCER2 TSPAN11 ZNF208 ZIC5 NETO1 AFF1 CYP39A1 PER3 TRIB3 SCAMP5 FAM43A GNPDA1 DLGAP1 ZACN NCOA7 DNAJC15 SH3BP2 CLRN2 RANBP9 SELENOS FAM131A FGD4 HERPUD2 CSF1R CPAP SIRT5 KLHL10 FUZ NRN1 FIGLA CAPN8 PABPC3 TMEM65 MOGAT1 RIPOR3 RNF169 RPS3 JADE2 FMO1 GAS7 POLG MYBPH ZDHHC21 CDH13 PLD5 VAV2 C12orf75 FAM219B ENG IRF5 ECI1 MADD POU6F1 TBC1D31 FBXO46 FAM107B DNAJC25-GNG10 PITPNC1 IQGAP2 CASP7 MDGA2 ERG NARS1 SYNGR2
Column: Supplementaryfile1.xlsx-S4_CB_DMPs_Hyper___Hypo_p_0_01-Unnamed_12

Genes (343): AGMAT FAM43A NPIPB11 JADE2 UCN3 EIF4E2 TULP4 SNAI1 STMP1 TNFRSF10A ZGLP1 CSF1R NUDT2 PDCD5 IFI35 TPTE2 TLCD1 RPS3 VAMP1 CLRN2 RRH RNF169 MYBPH RNF130 TPRA1 SYNGR2 GPR157 FOXA3 CPAP DLX3 TH GIMAP5 CPTP TRNT1 ZIC4 NARS1 USP7 PRKG2 FSTL5 SKOR1 ZNF677 FAM131A NCOA5 PCP2 IL32 SYS1 ALOX12 SLC31A2 ZFYVE28 GAS7 POU4F1 MOB4 OR5M10 VCP PCDH12 SRP68 ECE2 CEP76 CYP1B1 LGALS2 TMEM238 CELA2B IGF1R FBXO5 TRAPPC6A NUP160 S100A9 CHRNG LCN6 ABHD12B CAPN8 C12orf42 GLT1D1 P3H2 RAMP1 SCN4A TSPAN11 PSG2 TBC1D31 FBH1 KCNJ16 UNC5C FAM47E COMT ATN1 BTG1 PABPC3 ATR HERPUD2 LPAR6 NCOA7 NEK1 WNK2 MDGA2 SEPTIN14 SPATA3 IRF5 LAMTOR4 TNIP1 ASS1 TMEM61 OR5AC2 H3-5 USP17L10 DAPK1 SCRG1 EMC1 TMEM92 FMO1 DKK3 NUP35 LYPD3 ZNF652 CHGB TXNDC11 HSD17B13 C12orf75 PROM1 CDH13 PITPNC1 ENG SERHL2 TMEM141 DLGAP1 NETO1 IQGAP2 ARHGEF7 EPRS1 FOXN3 TMEM65 BET1L CYP39A1 CFAP410 KMT2B KLHL5 UBE2N CYP19A1 SNCA FCER2 LTA4H GOT2 CCDC122 PIK3R5 FNDC3B SF3A3 CDHR4 EVI5 PLG SPEG TPGS1 GABARAP AFF1 ERG RHBG SIRAL2 FGD4 CAPRIN2 SYCE1 OR2T27 GIGYF1 GCN1 KCNH5 A2ML1 CEP120 SPX TMEM278 KLK7 PLD5 FAM219B DCST2 PTPRO GNPDA1 ESRRG ZBTB20 GABRA2 FIGLA CDC42BPA ACSM5 MAB21L1 GP1BA BOLL BRICD5 BARHL1 HPSE PTX4 B3GNT3 MOGAT1 ARPC4 TSLIG3A ZDHHC21 RNF113B SLC1A5 NT5C3B PDE1C DIPK1C ATP1A4 FAM107B ESF1 TFCP2L1 ZFYVE21 GNG10 EIF3G ZNF397 TTF2 ZNF678 PER3 CAPN13 NSUN5 TRIB3 TMSB4Y SAXO1 DNAH17 FGFRL1 SH3BP4 RANBP9 EPB41L3 DNAJC15 POLDIP3 ZKSCAN1 SIRT5 GMNC STIL NAB1 COBLL1 NRN1 ECI1 CLBA1 MMP13 IFI16 MAP3K11 DNAJB1 ETFA MRPS24 KCNT1 COX5A TNFAIP8 TUBB8 FUZ PFKFB3 DHFR PRR23C TMED4 GALK1 FBXO46 TMEM245 SANBR LONP1 IGFBP7 RBP4 KIF21B CNDP1 MLST8 FAM90A26 MADD GLIS1 NNAT AQP11 ZNF681 SMARCD3 IL1RAP EXO5 DNAJC24 STX1A OC90 XKR9 TSLIG2 ADO FAAP20 CLEC18B EID2 MFN2 PLEC CCDC24 EFR3A NR2C2AP UBALD2 LCE3B RSF1 OR7A10 OR7A5 CCDC14 FAM209A TMEM176A CASP7 ZDHHC20 RNF185 ADCY3 ZNF208 EIF5 GNA12 MGLL PIGK OR8H2 ANXA8L1 SH3BP2 RAP1GAP2 DUSP1 ZDHHC16 HMGCS2 CTNNAL1 SCAMP5 UBE2QL1 TNFRSF12A NRAP GLRX5 DLX5 ZIC5 LRRC20 DDX59 MYSM1 SELENOK COQ3 FDCSP PSMD2 DACT3 ETV1 DYDC1 POU6F1 SNAP47 RAB2A PAK4 TUB NXPH3 EPHX1 FANCG MS4A15 PRSS57 FUT1 LMTK1 HPGD SELENOS KCNH2 RNF4 VAV2 PRKACG SLC4A8 WHAMM PAQR6 MYL10 DMPK LYST MSI2 HMCES
Column: Supplementaryfile1.xlsx-S4_CB_DMPs_Hyper___Hypo_p_0_01-Unnamed_24

Genes (346): TSLIG2 TMEM278 HMGCS2 TPGS1 ERG H3-5 FAAP20 RNF4 LGALS2 ECI1 BOLL MDGA2 MYL10 DMPK TMEM245 AQP11 MSI2 FAM43A TNFRSF10A FOXA3 ETFA KLK7 LRRC20 TMEM61 DACT3 P3H2 VAMP1 PAQR6 SELENOS PIK3R5 TMED4 EPHX1 SPATA3 CAPN13 MFN2 ZDHHC16 FGFRL1 ECE2 SNAP47 NR2C2AP CSF1R NARS1 ZNF677 LTA4H IRF5 PLD5 ADO LYST CDH13 NRAP PAK4 MMP13 KCNH2 PRKG2 PDE1C TFCP2L1 ZIC5 ASS1 UCN3 KCNH5 VAV2 ZNF208 CAPN8 SMARCD3 NEK1 NAB1 OR2T27 GLT1D1 TMEM92 UBALD2 ESF1 GLIS1 IL1RAP TSPAN11 IFI35 TRAPPC6A POU6F1 NETO1 RNF130 TMSB4Y IGFBP7 ZDHHC20 KCNJ16 EIF4E2 DKK3 CLRN2 LONP1 FSTL5 ADCY3 VCP CPTP FAM107B C12orf75 MOGAT1 PLEC CHGB GIGYF1 TLCD1 GNA12 RNF185 ZBTB20 RNF169 EID2 EIF5 GPR157 FIGLA STIL COBLL1 LCN6 PDCD5 PCP2 XKR9 RANBP9 CELF2 SELENOK PFKFB3 GNG10 FOXN3 OR5AC2 COX5A LMTK1 RAB2A CEP76 IL32 TRNT1 NSUN5 PCDH12 PRKACG NUDT2 FBXO5 UBE2N OR7A5 ZFYVE28 TMEM65 BTG1 FMO1 SYNGR2 KCNT1 IGF1R GABRA2 DLX3 WHAMM SLC4A8 UBE2QL1 GP1BA CYP1B1 ZFYVE21 PSMD2 GNPDA1 NRN1 MADD B3GNT3 KMT2B SKOR1 SIRAL2 CASP7 PITPNC1 USP17L10 DUSP1 SNAI1 RPS3 NCOA5 PIGK USP7 MOB4 CCDC14 FBXO46 MAB21L1 SAXO1 GLRX5 TNIP1 JADE2 TUB S100A9 CFAP410 PABPC3 SPEG PER3 MYSM1 DNAH17 TMEM176A GOT2 SERHL2 MYBPH FCER2 ZNF652 ATR WNK2 IFI16 ALOX12 PROM1 FUZ GIMAP5 CLBA1 NUP35 RAMP1 LAMTOR4 HPGD TPRA1 CCDC122 RRH PLG FGD4 POLDIP3 CELA2B ZIC4 CHRNG HMCES ZKSCAN1 GABARAP IQGAP2 FAM90A26 SH3BP2 PTX4 UNC5C EPB41L3 AFF1 DIPK1C FUT1 SPATS1 SLC31A2 RNF113B TNFRSF12A BRICD5 CYP19A1 PTPRO AGMAT DYDC1 CNDP1 CDHR4 EPRS1 NT5C3B SANBR RHBG FAM209A KIF21B GMNC STMP1 LYPD3 SEPTIN14 CDC42BPA RBP4 DNAJB1 NBL1 MS4A15 TRIB3 OC90 BET1L MRPS24 TNFAIP8 DNAJC24 TPTE2 NXPH3 FAM47E C12orf42 NNAT FAM219B GAS7 SLC1A5 SCN4A EMC1 COQ3 MAP3K11 LCE3B FBH1 SYCE1 A2ML1 MGLL GCN1 CAPRIN2 ABHD12B FAM131A STX1A ZNF681 SRP68 ZNF678 ENG ATP1A4 LPAR6 DDX59 NPIPB11 ZNF397 ACSM5 PRR23C SPX SNCA DNAJC15 ARHGEF7 SIRT5 PRSS57 OR5M10 DAPK1 SYS1 NCOA7 TBC1D31 ATN1 MLST8 HERPUD2 CYP39A1 TMEM141 OR7A10 CTNNAL1 CPAP PSG2 TTF2 FNDC3B COMT KLHL5 SCAMP5 ANXA8L1 TMEM238 CLEC18B OR8H2 TUBB8 EXO5 TXNDC11 GALK1 ESRRG FANCG NUP160 HPSE ZGLP1 ETV1 DCST2 ARPC4 BARHL1 CCDC24 FDCSP TH CEP120 DLGAP1 DHFR RSF1 EVI5 POU4F1 TULP4 ZDHHC21 TSLIG3A DLX5 SCRG1 SF3A3 EIF3G RAP1GAP2 SH3BP4 HSD17B13 EFR3A
Column: Supplementaryfile1.xlsx-S4_CB_DMPs_Hyper___Hypo_p_0_01-Unnamed_25

Genes (1188): CYBRD1 ZNF335 FMO2 ZNF473 LRRC3C CORO6 CHRNB4 HOXD12 WNT7A SLURP2 LRRC1 KIAA0319 MYOCD ALDH8A1 SLC35G4 TIGAR D2HGDH FBXO40 PRICKLE1 FANCG WSCD1 SLC16A13 LYZL1 NQO2 CAMKK1 MYOG OR4A5 FGF5 JUP GPD2 ANKRD55 IFITM5 TSACC HSD11B1 F13B ST6GALNAC4 KCNA5 MADD SMPD1 CALML4 NKD1 TTLL3 EIF4G2 MUC19 KIFAP3 IFI16 WNT7B TRAPPC9 HAL DOCK1 ISM1 KRTAP10-12 WFIKKN2 VHLL GOLGA3 RSPO3 LYNX1 TMEM210 PCDHGB6 OR2AE1 TTI2 CARD10 CYBC1 ZXDC OSMR MCUR1 EIF2S3B TGM7 COL6A2 EVPL CYB5R5 ST6GALNAC2 GLRA1 BTF3 TJP3 RTKN2 ZNF256 BTNL3 CDC34 NLRP6 BBS2 HSD17B4 RFC5 GGN SYNE1 SMPD3 EPHA10 AHR XAB2 SEZ6L2 USP17L3 ZNF600 NOS1 TNFRSF18 FAM171A1 TFCP2L1 NCCRP1 MAL2 JAM3 NTRK1 CNMD LNX2 ATAD3C EPHA2 MLNR LONP1 MCM7 KLHL25 SYS1 YRDC CD200 PMPCA HAVCR1 KNG1 NME2 CDHR1 ASS1 LUZP1 SPAG1 SLC9D1 NTN1 IL22RA1 FASTK CA10 RHEX PGAM5 WNK1 PROP1 ROBO3 ODAD2 UCKL1 VENTX SCN3A CT47A3 PLK5 CFAP46 ZMYND11 TRPM4 FBRSL1 E2F7 HTR3C VPS16 PLEC ZNF101 G0S2 DPYSL2 OR1L8 RSPO2 ZFP64 COG1 PFKM SIRAL2 ATP5PO ATP6V0A4 NPR2 PCDHGB2 PFKP SMG5 STAB2 OVGP1 USP6 UPF3A PCDHGA8 KIAA0930 IFIT1B OR2T1 ARHGAP45 SIGIRR SLC22A14 KLF2 LZTFL1 TRIM73 KMT5C ZNF385B ZKSCAN1 GUSB BMP8B GARIN5A TMEM233 SNAPIN REG3G OR13C5 CABP7 RNPEP WWC1 BAMBI SETD9 SVOPL ITIH3 SLC15A1 C20orf96 TLE1 EBI3 WIPF1 ZFAND6 ELAVL2 SOX18 TRIP10 GGA1 TUBG2 SLC45A4 ZMYND12 ZNF527 CD82 RAP2A PDS5A PRKCH SYPL2 LMTK1 TFR2 RRN3 TMPRSS5 SCN1B VIPR2 CHD5 TMEM14B ZNF260 PAIP1 RPA1 TTYH2 GMNC AQP5 C2CD2 TP53 LY6K ITGBL1 CRYBG1 PDIA2 GZMM EIF2S3 SLC7A4 PTPRH GRHL1 COG7 TBC1D30 SPATA4 C8orf34 BFSP1 ETFB ITPR2 RNF32 ROBO4 NFATC1 OR6T1 HLA-B KLK11 TXNL4B NLRP12 UBP1 GNB2 GABRA1 SYNGR2 SDK1 PRR36 FRMD1 PRR23C NSG2 WNT5B EEF1AKMT1 LCMT1 ACTR8 CA9 BRPF1 SLC12A2 ZNF529 LIME1 SAMD13 CYP4V2 NOL10 ZSWIM9 AQP4 MGMT SLC25A48 KCTD15 CDX1 MED16 TP53INP1 CHTF18 MMP23B RPP38 SNTG1 CCNP PPP1R17 LY6D CDK18 IGSF22 TYRO3 FLACC1 FLRT2 SCIN RBM11 POLD3 TMEM37 OSBPL2 NDUFS2 PCNX3 CPEB1 REXO2 FBXO27 DOCK8 RTN1 CSNK1E SLC22A3 SLC41A2 PTPN3 SPACA1 C10orf71 GSDMB MTDH KPNA5 ASCC2 SLC4A2 CCR6 IL4I1 PDE4DIP ZNF28 PSMB11 CHDH LIPI VXN HMBOX1 NDUFAF2 ZNF410 RABGEF1 ATG2B ARL4C CHST8 GLB1L3 HDAC9 STAP2 NPHS2 ADCY3 INTS10 KCTD12 CMKLR1 YPEL5 LRAT GRAP2 PIGK ALS2CL KRT16 NPVF ALAS1 ME1 PHLDA1 TCP11L2 GET1 P2RY2 PLTP IFT54 DYNC2I2 SMCO4 SNRNP48 EMSY ARPC4 SENP5 ANKRD63 HSD17B12 SCUBE2 RHBDL3 CEP19 BAG6 CPSF2 THEM4 SEC14L3 COL9A3 PBRM1 NNT L1TD1 WDR17 SOHLH1 INTS4 TP73 RFNG IPO11 GPR162 PPP2R2C TRAP1 IFFO2 FBN2 MMP2 DNAL1 LIN28A SSPN PHACTR2 PLXDC2 THRSP SPRY1 DHCR24 CCZ1B NAMPT BDKRB1 OLFML2B IST1 PYDC2 PCDH20 CALHM6 SELL HOXD10 CNRIP1 KCNIP4 KDM4A CFAP100 KIF12 PCDHGA7 TK1 GGTLC3 ESR1 CSH1 ALX3 ZNF519 PDE2A PIMREG MCHR2 GXYLT1 CSMD1 ZBTB21 BICC1 TTC7B ZDHHC17 MAFA SPDYE18 UTP23 EIF3H BCL2A1 MYL2 LRRIQ4 CLN6 SCYL3 UBA6 PCED1A PDHX ZNF541 FOXE3 FAT2 RICTOR SCN9A MRPL41 CD200R1L PPHLN1 MEIS3 CCNJ POLRMT RPUSD3 TGM6 GRTP1 SLC5A3 CRIPTO PRKAG2 GALNTL5 LITAF RANBP2 ACP3 CT47A12 SAXO4 SLC6A18 HSPA1L P4HA2 TUBGCP6 JRK GAREM2 NDUFAF6 COPB2 UGCG ARHGAP12 CC2D2B EML4 PLD5 KRT80 BEGAIN KLF17 PSMB7 PFN3 AP2M1 RNF215 AKR1C1 TMEM191B GALNT14 DDAH1 KRTAP10-9 NDFIP1 LY6G5B TAGAP TNFSF13 ZNF814 ZNF382 ITM2C ARL6 ANO1 PAK4 SPDYE4 RIOX2 PKP4 MRGBP BHLHA15 CEP72 UBAC1 EYA1 SLC4A3 AMFR C12orf71 LZTS1 TOP1MT CEP152 ORM1 C1orf122 NPIPB11 KCNH2 NPFFR1 XPO4 ZNG1A RAB35 SCARA5 PFKFB3 RPS6KL1 ZNF774 GATA5 MTRR TEX26 C11orf16 NUTM2G ARRDC2 GNL3 PTGER4 RNF212B CHST15 EXOC3L4 LRRC26 MYLK4 GABRA5 AMZ2 RECQL MED28 MATCAP2 HARS1 TUBB8 PARVG TPSG1 TDRP AKAP12 PLA2G2C FIP1L1 GDAP1 CCDC110 PLCB2 RTN4 TPM2 EXTL3 FGF22 FAM151A ZNRF4 CD200R1 MKKS EIF2A F11 HOXD11 CHN2 TBC1D10A SPCS1 TXNDC5 MYH14 HBQ1 CHID1 RFXAP MGAT2 TMIGD2 ZNF557 CYP4F22 RGP1 TMEM44 B3GNT6 AP4B1 OR8B4 CASZ1 CHSY1 UBN1 C2CD4C STK24 USP17L8 LARGE2 ABHD10 OLFML2A POLR2E HSD17B1 POC5 DRD5 CD46 LMF2 ALG8 PRR23B DUSP8 IFI35 IGFL4 FASN OR51A2 CLOCK INSYN2B ADGRV1 COX6A2 NUP42 SDR42E1 PTPN21 SPATA31C2 ZNF83 SEMA4D SGSM1 MYBPC3 OR2Z1 MPZL1 RIN3 LMX1B IL12RB1 HOXD13 FABP6 DGUOK TMIE TRIM35 FSD1 CHRNE MCM2 IDUA LMAN2 ASCL3 METTL14 MOB3C OR4B1 CENPU TTC9 MADCAM1 ZNF506 PAPSS2 B4GALNT3 JPT2 KLHL36 PTPRA CASTOR1 CCDC157 LAMC3 PLK2 MISP ABR SIGLEC11 FBXL18 DTX2 NPAS1 RNF223 CDH20 MYO7A PYGL HAPLN4 SELENOK TBC1D3E NOS3 MAP2K7 NT5C LGALS1 RRP8 LAP3 SERPINA5 BACH2 SLC25A21 UPK3A ZC3HAV1L CXXC1 HLTF COPA PMP22 ITGAX ZNF385A GPR179 HIC1 MAST1 RAET1L SMIM24 CAMK1 GTPBP8 VSTM2B CNTNAP1 EYA3 OR4X1 PCLO POLR2D UGT2A2 NDUFB1 C8orf82 GADL1 TTC9B CNTNAP3 MFSD6L GRN TMEM147 APOBEC3H AMZ1 CWH43 LRRC24 NT5DC4 OR52D1 GLT8D1 MUC15 FCMR CDKN1A PRR23E IER5L RPL17 C9 ASGR1 GGCX SRPRB FEM1C PDE8B MRPS22 SEPHS2 AMER2 TRIM64C MRPS26 AGL FLT4 PEX26 TTK CSRNP1 OTOG SERPINA3 DIXDC1 NUDT5 ARHGEF7 PPP1R2 SCNN1B EZH2 TMEM143 P2RY6 CCDC90B HPS3 LRRC37A KCNT1 ANKLE2 LOXHD1 LIMK2 BST1 BEAN1 GPHA2 UQCC5 RSPO1 SLC25A34 FCAMR DPPA3 SF3A1 ACSF2 MLYCD DIPK2A ZMYND15 PRR23A GRIP2 ZNF160 CRACR2B RARG TSHZ2 EIF4E3 KRT28 CCDC138 SLAMF8 RAB31 GRIN1 MORF4L1 CT47A11 ATP8B3 RMI2 KCNQ2 XRN1 IL20RA TBATA SEC16A MPDZ TNFSF8 DENND2D WNT16 PLD4 SCN11A CT47A1 PTPRD CYP24A1 NRIP2 BRIP1 EXOC1L TSPYL1 TTLL12 TNFRSF6B GAPDHS SBK2 ARHGAP44 CDCA7L COQ6 KNDC1 SEC14L2 GKN1 PAK2 TMED7 KLF11 CPLANE1 PACRG MRPL35 SH2D4B PRSS41 TTC6 MSANTD1 TBC1D22A CTBP2 SLC1A2 IQSEC1 TSHZ3 DOP1B COMP TRPA1 ARAP1 JPH2 DDB1 BEND5 PALM2AKAP2 TAS1R2 CFAP90 DNAH17 MX1 PRSS12 STMN3 MLX HFM1 NOTUM RPIA RXRA ADCY1 RCSD1 SLC16A9 SETX NCBP2AS2 NPBWR1 AMBP SYNC CDC23 PRUNE2 GARIN5B C6orf118 APOL2 ZNF48 DSE CLEC18B ASB13 SERPINA4 LOC124905976 CBX2 FGFRL1 PMVK XRCC2 NR2C1 MGST2 SLC33A2 TNIP3 HMGCLL1 DPP7 ABCG1 RNF19A UBXN10 RASIP1 TMEM176B FREM3 AMIGO2 FAM184A NFKBIZ ITGAM TMTC4 SLC39A14 GPS1 H4C1 LPIN1 TSPYL4 EEPD1 TMEM114 SPATA31C1 CEP164 MAP3K1 BRD3OS BUD13 NRIP3 CDK11B ZSCAN18 DELE1 KRT3 KLF14 PRODH2 NUDT2 CT47A4 TARS1 CCDC57 RPL28 SPMIP8 ATCAY FDX1 SCGB3A1 HOXC13 PLLP SLC12A8 MED7 NCBP2 RHPN2 CT47A7 ODAD1 CD40 LEFTY1 TMEM79 SCN2A CCNE2 LRATD2 DAGLB GPR68 ADHFE1 NINJ2 MCC SPEG TBC1D3C CFAP298 MUC7 MIB2 ZNF284 TEX48 KNSTRN MPV17L2 UTRN ARHGAP8 MFSD6 MUC4 F7 ACACB UTF1 BICDL2 CEBPG RBM46 ZCCHC3 SIRPB1 UNC93B1 CENPB TICAM2 GMDS SH2B2 CLCNKB PCSK9 PPAN IFNL1 NAP1L1 BPIFB6 IL17RB IZUMO1 SGPP2 DIPK1C SEMA4A LRRC75A MAGOHB TTL EEF1A2 SLC29A4 CIMIP7 ATG9B COL24A1 AGRN PLA2G4C GRAMD4 LRRC4B AATF ZNF202 LY6G5C TMEM119 CSF2RB DCAF12 MSX1 TLR9 RPS6KA5 NWD1 ZGPAT GBX2 TEKT4 FAM177A1 DCLRE1B ZNF114 GFRA2 SFTPB MYBPC2 ZNF875 LSM11 SARM1 CDC25B PRKAR2B TGM3 LYRM2 RELA WNT8A MCF2L C19orf12 PCDHGA9 CACNA1I CLNS1A KLHDC8A C7 PLA2R1 SLC7A2 ASNS OR4C11 ARHGAP22 SLC6A12 COL6A5 PPP1R3F NCKIPSD ANO7 CTRC TCF25 PPA1 ID4 PISD LHX3 MMP9 TMED7-TICAM2 TXNRD2 RPS7 HSD3B7 RYR1 ZNF329 NMU HMGA1 MTFP1 AZGP1 GDF15 C17orf113 LTBP4 SLC25A2 GNRH2 UBAP2 FCGR3B NADK DEFB106B OR10Q1 SPDYE12 CDH2 GLIPR2 PRR35 ACBD6 APBA3 TFAP2A FMN2 PASK CTXN1 CDC20 UTS2B SUGT1 WDR97 FBXO7 SLC2A4RG HOXA9 WDR87 CMPK1 C11orf52 TNFRSF19 LRRC2 CXCL10 LHX1 TDRD5 PGAP6 WNT11 COLGALT1 MAP3K19 CHTOP TMEM225 NCSTN AP5B1 DYNC1H1 TIRAP ITIH1 LPAR3 MAPK12 RMC1 TRIM6 GRHPR ISG20 B3GALT5 RHOB VTN GUCY2D CSNK2A3 EPN1 ZBTB16 RNF213 ADAMTSL1 LYPD6 CAMKK2 ADGRB3 SPX NR1I2 GALNT11 DLG1 TRIM74 GAB4 ATP6V1B2 AKT2 LCE3B LHX8 NELFA PGPEP1 OR4D11 SLC17A9 HS3ST2 TRPM2 PDIA5 PROK2 AHNAK2 DNASE1 PEX19 AMN1 MTBP HCAR3 DRAXIN METTL13 KRT81 GOLM1 ZNF707 PARP12 PPP4R1 CGB7 DISP1 TNFSF14 DDX56 CT47A10 AOC1 HMSD GGACT HTR6 FCRL5 YAP1 ZNF536 CTR9 TMC5 CPSF4L FKBP10 FGF6 SLC16A3 OR4C3 TPM4 IL9R PCED1B ABCA1 POLR1B RNF126 OGG1 WFDC2 CA12 BIRC5 PRSS57 RTN4RL1 APOL4 MTHFD1L BNIP1 MZF1 AIF1 ZFYVE28 BCL2L15 PACSIN3 C19orf81 GLB1L2 SH2D5 LRG1 TRIOBP PTGER1 OVOL1 COMMD8 PRR20G CCDC107 ZBTB7C PPIH VWA5A CTCFL CRISPLD2 TLCD4 SPTBN4 TRAIP SSTR5 TRPV1 HDAC10 MTNAP1 SEC14L1 GPR12 HGH1 ZNF346 MYOZ2 RAPGEF4
Column: Supplementaryfile1.xlsx-S5_PB_DML_Hyper_Hypo_p_0_01-Unnamed_15

Paper: PMC13639308 (part 1 of 2)
